Paper: PMC12341376
Gene lists read by software from the paper's tables and supplementary files (Rummagene). Names were converted to human gene symbols, whatever the organism studied; row order is not kept.

Column: iai.00525-24.nxml-TABLE_3-Primers
Genes (8): ATF3, IL1B, IL10, IL16, SP2, MT-CO2, IL15, IL17C
